Source: Rummagene, which extracts columns of genes from supplementary tables. Genes are given as human symbols even where the study used another organism, and not in the table's order.

Genes (6): CAT NQO1 HMOX1 SOD1 GSTA1 ACTB
Column: fphar-08-00868.nxml--Gene
Caption: Table **1**  Primers sequences used for real-time PCR reactionsNrf2HO-1NQO1Keap1GSTA1ACTBCATGPx1SOD1

Paper: PMC5711834
